Source: Rummagene, which extracts columns of genes from supplementary tables. Genes are given as human symbols even where the study used another organism, and not in the table's order.

Genes (250): ACE, ACKR5, ACRV1, ACTN1, ADAM11, ADAM19, ADAMTS10, ADARB2, ADCY1, ADM2, AICDA, AMIGO1, AMOTL1, APBA1, APBA2, APOL4, ARMH1, ARRDC5, ASGR1, ATP6V0A1, B3GALNT1, BACE2, C10orf105, C12orf42, C16orf95, C4orf50, CACFD1, CACNA1E, CACNA1H, CARD14, CBS, CCDC9B, CCL22, CCN4, CCNE2, CCNI2, CCR1, CD200, CD40LG, CD80, CDH23, CEACAM1, CFAP126, CFAP58, CHAC1, CHAC2, CHMP5, CIMAP2, CITED4, CKB, CLMB, CMPK2, COL6A1, COL6A2, COL6A3, CREM, CSF1, CSF2RB, CTH, CTLA4, CTSF, CXCL10, CXCL9, CYP1B1, DDX60, DIAPH3, DISP2, DLGAP3, DLK2, DMC1, DMD, DNAJB13, DSCC1, DST, DTX4, ECM2, EFHC2, EGFL6, EIF2AK2, ENPEP, ENPP3, ENPP6, EPHA4, EPHX1, EPM2A, EPSTI1, F2RL3, FADS3, FAM167A, FBXL16, FCRL3, FCRL6, FGFBP2, FILIP1, FOXP3, FTCDNL1, GAB2, GBGT1, GLI2, GML, GMPR, GNA15, GPR155, GPT, GPX3, GRAMD2A, GRID2IP, H1-0, H2BC17, HAGHL, HBEGF, HERC5, HOXB6, HPSE2, ICAM4, IFI27, IFI44, IFI44L, IFI6, IFIT1, IFIT3, IGSF9B, IL17RB, IL21R, IL4, IRF7, ISG15, KAZN, KCTD19, KIF19, KLF7, KLK1, KRT73, LAP3, LAPTM4B, LDLRAP1, LEF1, LIF, LIM2, LRTM3, LSM11, LY9, MB21D2, MC1R, MEGF6, MLC1, MTCL3, MTHFD2, MX1, MX2, MYB, MYLK4, NCS1, NDFIP2, NELL2, NICOL1, NME4, NOCT, NRCAM, NSG1, NUFIP1, OAS1, OAS3, ORC6, OSBPL5, OSM, P2RX1, P2RX6, P4HA2, PARP9, PDGFD, PEX11G, PFKFB4, PGBD3, PHGDH, PHLDA1, PIK3IP1, PIR, PKD1L3, PLAAT2, PLEKHB1, PLGLB1, PNMA3, POU5F2, PROB1, PROCR, PRR19, PRR5-ARHGAP8, PRR5L, PSAT1, PTGFRN, PYROXD2, RAD51B, RASSF8, RBM47, RHBDL3, RNASE6, RRM2, RSAD2, S100A8, SANBR, SCARF1, SEMA6C, SEZ6, SIM2, SLC2A6, SLC35D2, SLC35F3, SLC35G2, SLC7A11, SLC7A5, SLC8A1, SLC9A7, SMPD3, SPAG6, SPTB, ST8SIA6, STRIP2, STX3, SULT1B1, SYCE2, TCF7, TEAD3, TFEC, TIPIN, TLE6, TMEM198, TMEM63A, TNFRSF11A, TNFSF10, TNNC2, TOMM20L, TP53TG5, TSGA10, TXNIP, USP18, USP44, VSIG1, VSIG10L, WHRN, WNT4, XAF1, ZBTB32, ZMAT1, ZNF273, ZNF334, ZNF385C, ZNF541, ZNF607, ZNF660
Column: 1755-8794-7-49-S2.xls-intersection-GeneSymbol
Caption: To characterize the functional consequences of gene expression changes induced by IL-15 and IL-**2**  Additional file 2: Table S2The list of differentially expressed genes between CIKIL-15 and CIKIL-2  Click here for file

Paper: PMC4134122
